Paper: PMC6722265
Gene lists read by software from the paper's tables and supplementary files (Rummagene). Names were converted to human gene symbols, whatever the organism studied; row order is not kept.

Column: mmc2.docx-0-Exclusively_in_TSA
Caption: Byrum_et_al_R3_Suppl_Table_2_3598R3
Genes (40): AACS ACSL4 AHCY ALDOC APBA1 APOE ATXN10 BZW1 CBR1 COPB2 CSPG4 DHCR7 ECI2 EDC4 EIF3G EIF3H ELP1 GSTO1 KYAT3 LETM1 MIF MT-CO2 NCS1 NDRG4 OAT OLFM1 P4HB PCLO PRDX3 PRDX4 RAP1A SACM1L SEC13 SYNJ1 TMOD2 TWF1 UFC1 VAMP1 VPS29 ZWINT

Column: mmc2.docx-0-Exclusively_in_CAR
Caption: Byrum_et_al_R3_Suppl_Table_2_3598R3
Genes (41): ABCD3 ACADL ADD1 ADH5 AIFM1 ARPC2 ASAH1 ATG9A BRSK2 CAP1 CNTN2 DNAL1 DNM2 EFHD2 ETFB FYN GNPAT HADHA ISYNA1 KALRN KRT8 LUZP1 MARK2 NMT1 NTRK2 PABPC1 PADI2 PDE1B PDXK PRKRA PYGB RAN SCN3A STMN1 TFRC TPD52L2 TRIM28 UGT8 VAPB VDAC3 VPS52

Column: mmc2.docx-0-Exclusively_in_TSA_CAR
Caption: Byrum_et_al_R3_Suppl_Table_2_3598R3
Genes (64): ACSF2 ATP5MG BASP1 BCAT1 BZW2 CASP3 CHID1 CHP1 CLIP2 CNTN1 CYGB DDB1 DDC DLD DPP3 ELOB ENSA EXOC4 FAS FKBP4 GLOD4 GNAZ GRM5 GSK3A GSK3B GSTA4 GSTK1 GTF2I HNRNPU IAH1 KIF5A MAP6 MARK3 MESD MYH11 MYH9 NDRG1 NRP2 NUDT21 PAFAH1B1 PRRT2 PSMD2 PTBP2 PURA RAB10 RAB7A RIMS1 RPL14 RPN1 RTN1 SARNP SFXN5 SIRPA SNX27 SPAST SYK TBCA THY1 TMX2 TPM3 TPM4 TRPV2 WDR1 WIPI2

Column: mmc2.docx-0-TSA_and_CAR
Caption: Byrum_et_al_R3_Suppl_Table_2_3598R3
Genes (8): ACADM ARFGEF1 ATP5ME CLSTN3 HNRNPM NEDD4 PEPD SORBS3

Column: mmc2.docx-0-TSA_and_TSA_CAR
Caption: Byrum_et_al_R3_Suppl_Table_2_3598R3
Genes (10): CSPG5 DDOST ECH1 GIPC1 GRIA4 HNRNPL LMNA NCALD RAB3D SPAG1

Column: mmc2.docx-0-CAR_and_TSA_CAR
Caption: Byrum_et_al_R3_Suppl_Table_2_3598R3
Genes (14): ANXA3 ARRB1 FNTA GSX1 HINT1 HPCA MAP1B MCTS1 NOS1 PGK1 SAE1 UBE2Z UQCRQ VAT1

Column: mmc1.docx-0-Control_TSA_Carbachol_and_TSA_Carbachol
Caption: Byrum_et_al_R3_Supp_Table_1_3598R3
Genes (150): AACS AAK1 ABCD2 ABCD3 ABCF1 ABI1 ACACA ACADL ACADM ACADS ACBD6 ACLY ACOT1 ACOT2 ACOT7 ACOX1 ACSF2 ACSL1 ACSL3 ACSL4 ACSL6 ACTA1 ACTB ACTG1 ACTN1 ACTN4 ADCY2 ADD1 ADD2 ADH5 ADPRH ADRM1 AGAP2 AGFG1 AGO2 AGPS AGRN AHI1 AIFM1 AIP AKAP5 AKT1 AKT3 ALCAM ALDH2 ALDOA ALDOC AMPD2 AMPD3 AMPH AMZ2 ANK3 ANXA2 ANXA3 ANXA5 ANXA6 AP1B1 AP1M1 AP2A2 AP2B1 AP2M1 AP2S1 AP3M1 AP3M2 APBA1 APBA2 APC APEH APEX1 APLP2 APMAP APOE AQP4 ARF1 ARF4 ARF5 ARF6 ARFGEF1 ARFGEF2 ARL1 ARL2 ARL3 ARL8B ARPC2 ARRB1 ARSB ASAH1 ASAP1 ASIC1 ASNS ATAD1 ATCAY ATG7 ATG9A ATP5ME ATP5MG ATP5PD ATP5PF ATP5PO ATRN ATXN10 BAG5 BAG6 BASP1 BCAM BCAS1 BCAT1 BDH1 BIN1 BLMH BPNT1 BRSK1 BRSK2 BSN BZW1 BZW2 C1QBP CADM1 CADM2 CADM3 CADM4 CALB1 CALB2 CALD1 CALM1 CALR CALU CAMKV CAND1 CAP1 CAPZB CASP3 CBR1 CBS CD47 CD81 CDC37 CDC42 CDIPT CDK5 CDS2 CDV3 CELF2 CHID1 PALM2AKAP2 PRG4 PRMT1 SNAP91 TYRP1 UGT8

Column: mmc1.docx-0-Control_TSA_Carbachol_and_TSA_Carbachol_1
Caption: Byrum_et_al_R3_Supp_Table_1_3598R3
Genes (170): AFP ARCN1 CHMP5 CHP1 CIRBP CISD1 CLIC4 CLIP1 CLIP2 CLSTN3 CLVS2 CNBP CNDP2 CNN3 CNTN1 CNTN2 COPB1 COPB2 COPG1 COPG2 COPS4 COPS8 CORO7 COTL1 COX5A COX5B CPLX1 CPLX2 CPNE7 CPNE9 CPT1A CRIP2 CRK CRKL CRYM CSDE1 CSK CSN2 CSN3 CSNK2B CSPG4 CSPG5 CSRP1 CTBP1 CUL3 CUL5 CYB5A CYCS CYGB DBNL DCC DCLK1 DCLK2 DCTN1 DCTN2 DCTN4 DCX DDAH1 DDAH2 DDB1 DDC DDX1 DHCR7 DHX30 DLD DLG1 DLG2 DLG3 DLG4 DNAL1 DNM1L DNM2 DPP10 DPP3 DPP6 DPP7 ECH1 ECI1 ECI2 EDC4 EEF1A1 EEF1D EEF1G EEF2 EFHD2 EHD1 EHD3 EIF3A EIF3B EIF3C EIF3D EIF3E EIF3G EIF3H EIF3I EIF3J ELAVL1 ELOB ELOC ELP1 ELP2 EMB EMC2 EMC3 EMC8 EMD ENPP5 ENPP6 ENSA EPDR1 EPHB1 EPN1 EPS8 ERC2 ERMP1 ERO1A ERP29 ESYT1 ETFA ETFB EVL EXOC2 EXOC3 EXOC4 EXOC5 EXOC7 EXOC8 FABP5 FABP7 FADS2 FAF1 FAF2 FARP1 FAS FBXO3 FDPS FHL1 FIS1 FKBP4 FKBP8 FLOT1 FLOT2 FNBP1 FNTA FOLH1 FSCN1 FUBP1 FXR1 FXYD6 FYN G6PD GAK GALE GAMT GATD3 GATM GBA2 GFM1 GPRASP1 GRIK4 GRIK5 HADHA HADHB KHSRP MT-CO2 NUDT21 PTK2 QDPR TUFM VCAN

Column: mmc1.docx-0-Control_TSA_Carbachol_and_TSA_Carbachol_3
Caption: Byrum_et_al_R3_Supp_Table_1_3598R3
Genes (176): BTAF1 CDC42BPA CDC42BPB CENPU CPSF4 DDOST GSTZ1 MACF1 MADD MAG MAGI1 MANF MAP1A MAP1B MAP1S MAP2 MAP4 MAP6 MARK1 MARK2 MARK3 MAST1 MATR3 MBP MCAT MCCC2 MCTS1 MDGA2 MECP2 MESD MEST MFF MFN2 MGLL MIF MINK1 MLEC MOB4 MOG MPC2 MPI MPP2 MPRIP MRI1 MSMO1 MTOR MTPN MYADM MYG1 MYH10 MYH11 MYH9 MYL6 MYL9 MYO1B MYO5A MYO5B NAMPT NASP NCALD NCAM1 NCAN NCBP1 NCDN NCEH1 NCLN NCS1 NDEL1 NDRG1 NDRG2 NDRG3 NDRG4 NEDD4 NEFH NEFL NEFM NEGR1 NEO1 NF1 NFASC NISCH NIT1 NIT2 NLGN2 NLGN3 NME1 NME2 NMT1 NOLC1 NONO NOP58 NOS1 NOVA1 NPLOC4 NPM1 NPTN NRCAM NRDC NRP2 NSDHL NSF NTM NTRK2 NUCB1 NUCB2 NUDC NUDT3 NUMBL OAT OCRL OGA OGFR OGT OLA1 OLFM1 OPA1 OPCML OSCP1 OTUB1 OXR1 P4HB PA2G4 PABPC1 PACS1 PADI2 PAK1 PAK2 PAK3 PALM PANK4 PANX1 PARK7 PCCA PCCB PCLO PCSK1 PDCD6 PDE1B PDE2A PDE4D PDIA3 PDIA4 PDIA6 PDPK1 PDXK PEA15 PEBP1 PELO PEPD PEX14 PEX19 PEX5 PFDN2 PGAM1 PGAM5 PGAP1 PGK1 PGM1 PGP PHB1 PHB2 PI4KA PIGS PLCB1 PLCB4 PLCG1 PLCL1 PLD3 PLEC PLIN1 PMPCB PYCR2 RHOT2 SCN2A SCP2 WDR77

Column: mmc1.docx-0-Control_TSA_Carbachol_and_TSA_Carbachol_5
Caption: Byrum_et_al_R3_Supp_Table_1_3598R3
Genes (153): ACAA1 ACAT1 ALDH5A1 ATP5MK ATP6V0A1 ATP6V0C ATP6V1F MAPT PHGDH SET SFXN1 SFXN3 SFXN5 SGIP1 SGTA SHOC2 SIRPA SKP1 SLC32A1 SLK SND1 SNPH SNX1 SNX16 SNX17 SNX27 SNX3 SNX5 SPAG1 SPAST SPCS3 SPON1 SRC SRP54 SRR SRSF2 SRSF5 STAU2 STIP1 STK39 STMN1 STMN2 STRAP STRN STRN3 STX12 STX1A STX1B STX7 SULT4A1 SV2A SV2B SV2C SYK SYN1 SYN2 SYN3 SYNJ1 SYNRG SYT1 SYT2 SYT5 TAOK1 TAOK2 TBCA TBCE TECR TENM2 TES TFRC THOP1 THY1 TIMM13 TIMM44 TIMM9 TIPRL TKT TMED7 TMED9 TMOD2 TMX2 TOMM22 TOMM40 TPD52L2 TPH2 TPM1 TPM2 TPM3 TPM4 TPP2 TPPP3 TPR TPRG1L TPT1 TRAP1 TRIM2 TRIM28 TRIM3 TRIO TRPV2 TSNAX TTC5 TTYH1 TWF1 TXNL1 TXNRD1 UBA1 UBA3 UBA5 UBB UBE2N UBE2Z UBE4A UBR4 UBXN1 UBXN4 UCHL1 UCHL3 UFC1 UFD1 USO1 VAC14 VAMP1 VAMP2 VAMP3 VAPA VAPB VAT1 VDAC1 VDAC2 VDAC3 VGF VPS25 VPS29 VPS36 VPS45 VPS4A VPS50 VPS52 VTI1B WASF1 WBP2 WDR1 WDR44 WDR6 WDR7 WIPI2 WNK1 XPO1 YKT6 ZFR ZW10 ZWINT
